Source: Rummagene, which extracts columns of genes from supplementary tables. Genes are given as human symbols even where the study used another organism, and not in the table's order.

Genes (340): ABCB1, ABCC1, ABCC2, ABCC3, ABCG2, ACTA2, ACTB, ADAM10, ADAM9, ADCYAP1R1, ADH4, AGO2, AGO4, AIFM2, AKAP12, AKT1, AKT2, ALOX12, ALOX15, ANGPT2, ANXA2, AQP3, AR, ARHGAP11A, ARL2, ARNT2, ATAD2, ATF2, ATG12, ATG4D, ATG5, ATG7, AURKA, AXL, BCL2, BCL2L11, BCL2L2, BECN1, BMF, BMI1, BMP3, BNIP3, BTG2, CAMK2D, CASP1, CASP2, CASP3, CCN2, CCND1, CCND2, CCND3, CCNE1, CCNJ, CD14, CD151, CD44, CDC25A, CDC42, CDH1, CDH13, CDH2, CDK1, CDK14, CDK4, CDK6, CDK7, CDX1, CEBPA, COL1A1, COTL1, COX6B2, CPEB1, CPEB2, CPNE8, CREB1, CREBBP, CRKL, CST3, CTBP2, CTNNB1, CXCR2, CXCR4, DDX5, DERL1, DNMT1, DNMT3A, DNMT3B, DRAM2, DUSP7, E2F1, E2F3, E2F5, E2F7, E2F8, EGFR, EGR1, ELAVL1, ELF2, EMP2, EPB41L3, EPHA4, EPHA8, ERBB4, ETS1, EZH1, EZH2, FAIM2, FAS, FASN, FBXW7, FEZF1, FGF1, FGF2, FGFR1, FGFR3, FMNL2, FOS, FOXC1, FOXF2, FOXG1, FOXM1, FOXO1, FOXO3, FOXP1, FOXP3, FOXQ1, FSCN1, FUS, FZD4, GIT2, GLI2, GLS, GLS2, GRB2, GSK3B, HDAC1, HDAC4, HDAC7, HIF1A, HK2, HLA-G, HMGA1, HMGA2, HMGB1, HMGB2, HNF4G, HNRNPA1, HOXA1, HOXA13, HOXB13, HOXB8, HOXD10, HSF2, ID2, IFIT2, IGF1, IGF1R, IGF2, IGFBP2, IL6, ING3, INHA, INSR, IRS1, ISM1, ITGA6, ITGB1, ITPKB, JAG1, JUP, KDM5B, KIF1B, KIF21B, KLF2, KLF4, KLF5, KLK4, KLK7, KRAS, L3MBTL1, LAMC2, LASP1, LRP1, MACC1, MAP3K3, MAPK1, MAPK6, MAX, MCL1, MCM2, MCM5, MDM2, MEF2C, MET, MMP10, MMP14, MMP16, MMP2, MMP9, MT2A, MTDH, MTHFD2, MTOR, MYC, MYO6, NF1, NKD2, NOB1, NOD2, NODAL, NOTCH1, NOTCH2, NOTCH3, NPM1, NR3C1, NRAS, NRP2, NT5E, NTRK3, NUCLEOLIN, NUPR1, PADI2, PAK4, PAK5, PCNA, PDCD4, PDE4D, PDGFRA, PDK1, PFKFB2, PHOX2A, PIAS3, PIK3IP1, PIK3R2, PIK3R3, PIWIL4, PLA2G4A, PLAU, POU2F1, PPARA, PRDM5, PRKACB, PRKD3, PRMT5, PTCH1, PTEN, PXN, RAB1A, RAB22A, RAB5A, RAC1, RAF1, RAP1B, RAP2B, RASSF6, RBM24, RELA, RGS20, ROCK1, ROCK2, RORC, RUNX1, RUNX2, S100A1, SATB1, SCAI, SCD, SDAD1, SERBP1, SF1, SIRT1, SIRT3, SIRT7, SKA2, SLC39A1, SMAD3, SMAD4, SMAD7, SMURF2, SOS2, SOX2, SOX4, SOX5, SOX6, SOX7, SOX8, SOX9, SP1, SPAG9, SPHK1, SPRY2, SPRY4, SRF, ST6GAL2, STAR, STARD7, STAT3, STMN1, TCF21, TCF4, TCF7L2, TET2, TFAM, TGFA, TGFB1, TGFBI, TGFBR1, TGFBR2, TGFBR3, TIMP1, TIMP2, TLR4, TP53, TPM3, TRAF6, TTN, TWIST1, TYMS, ULK1, ULK2, USP10, USP22, VASH2, VCP, VDAC1, VDR, VEGFA, VEGFC, VIM, WNT1, WNT2, WNT4, XIAP, XIRP1, YAP1, YES1, YWHAZ, ZEB1, ZEB2, ZFX
Column: pcbi.1007851.s004.xlsx-Confirmed_sponge_interactions-mRNAs
Caption: 4085 BRCA mRNAs associated with the matched lncRNA and mRNA expression data (details in **S4 Data**)  BRCA-related genes and experimentally validated lncRNA related miRNA sponge interactions.(XLSX)  Click here for additional data file

Paper: PMC7200020
